Source: Rummagene, which extracts columns of genes from supplementary tables. Genes are given as human symbols even where the study used another organism, and not in the table's order.

Genes (5): EGFR NRG3 NRG1 ERBB4 NRG2
Column: 1744-9081-3-31-S2.xls-interaction_analysis-Unnamed_2
Caption: As summarised in Table **2**  Additional file 2Detailed results from allelic and genotypic tests of association between SNP-pairs and susceptibility to schizophrenia  Click here for file

Genes (6): ERBB4 EGFR NRG3 NRG1 NRG2 ERBB2
Column: 1744-9081-3-31-S2.xls-interaction_analysis-Unnamed_3; 1744-9081-3-31-S2.xls-SNPs_with_P_0_1-Unnamed_1; 1744-9081-3-31.nxml--Unnamed_0
Caption: As summarised in Table **2**  Additional file 2Detailed results from allelic and genotypic tests of association between SNP-pairs and susceptibility to schizophrenia  Click here for file

Genes (8): ERBB2 EGFR NRG1 NRG2 NRG4 ERBB4 ERBB3 NRG3
Column: 1744-9081-3-31.nxml--Gene
Caption: Table **3**  Percentages of pair-wise interactions that were significant (P < 0.05), classified by the gene(s) in which the interacting SNPs lie. Gene combinations in which there are substantially more significant interactions than the 5% expected by chance are indicated in bold. The counts that contribute to each percentage are also shown in parentheses as a fraction. The presence of "-" in the table indicates that no pairs of SNPs in this gene are 0.5 cM apartNRG1NRG2NRG3EGFRERBB2ERBB4

Paper: PMC1934910
